Paper: PMC4934764
Source: Rummagene, which extracts columns of genes from supplementary tables. Genes are given as human symbols even where the study used another organism, and not in the table's order.

Column: zjv5427.nxml--Gene
Caption: and BTV8ΔNS4-infected cells were observed for the genes with the highest levels of downregulation (**Table 2**)  Top 20 downregulated genes in BTV-infected compared to mock-infected A549 cellsRankaCLDND2CPN1DHRS4L1EMID1LOC100506229HMOX1KRT82SHHNUPR1KRT4SFRP4NRTNEMILIN1LOC113230LINC00086OSGIN1KLHDC7AATOH8MIR210HGKRTAP4-1
Genes (15): NRTN, NUPR1, OSGIN1, CLDND2, EMILIN1, KLHDC7A, KRT4, CPN1, HMOX1, EMID1, ATOH8, SHH, SFRP4, KRTAP4-1, KRT82
